Paper: PMC2865497
Source: Rummagene, which extracts columns of genes from supplementary tables. Genes are given as human symbols even where the study used another organism, and not in the table's order.

Column: 1471-2164-11-206.nxml--Gene_name_HUGO
Caption: of usually two combined TFBS that have been experimentally shown to be functionally connected [**5**]  Frequent individual elements from TFBS modules in proximal promoter regions of the 8q24.3 ZNF genes aAP-2αEGR1c-ETS1 (p54)ELK1SPI1IKZF1SP1Total
Genes (5): ZNF250 ZNF251 ZNF34 ZNF517 ZNF7

Column: 1471-2164-11-206.nxml--Factorc
Genes (5): EGR1 ELK1 IKZF1 SP1 SPI1
